Paper: PMC6143415
Source: Rummagene, which extracts columns of genes from supplementary tables. Genes are given as human symbols even where the study used another organism, and not in the table's order.

Column: v1.xml-Table_I-Upstream_Regulators
Genes (8): EGFR, STAT3, IFNB1, IFNA2, FOXO1, NOTCH1, STAT1, HGF
